Paper: PMC10683630
Source: Rummagene, which extracts columns of genes from supplementary tables. Genes are given as human symbols even where the study used another organism, and not in the table's order.

Column: aging-15-205158-s002.xls-Sheet1-Supplementary_Table_1_Gene_clusters_expressed_along_the_pseudotime_trajectory
Caption: map (Figure 9D), where THSD7A was located in cluster 2, which contained 607 genes (**Supplementary Table 1**)
Genes (1173): PAF1, CLUH, CTDSP1, WFDC1, ZNF704, SPTAN1, APLNR, HNRNPF, MED8, MARCKSL1, GIT2, RPS11, HMCN2, HNRNPL, SOX18, TCAF1, NDRG1, CFAP20, C11orf96, HIF1A, FCER1G, TMX4, HES1, RPS21, RACK1, KNOP1, NCDN, MIDN, INHBB, TOPORS, EVA1B, HNRNPA1, PAPOLG, SLC2A3, SLC25A6, EGFL7, FRZB, SSR4, SEC62, ZNF665, MTARC1, RUNX1T1, CEMIP2, RELB, NLRC5, FBXW7, RPL7A, ACKR3, LIPE, HLX, VAMP5, KDR, TCIM, LPAR6, WLS, DNAJB6, NTS, SEMA3E, COL6A1, FTH1, TMEM150A, RPL30, SERF1A, PMP22, ARSK, ZNF529, AGPS, PRCP, RAP1B, TANGO2, KEAP1, RFX2, ASPH, MZT2A, ETS2, MIX23, PGAM5, RAB3C, DDX52, PLEKHG1, ARHGAP29, EHD4, NECTIN2, FLT1, CSF2RB, INKA1, COL6A2, CCL3, CXCL8, RBM6, DPF2, TNFRSF1A, HINT1, AHRR, EMP2, NFATC2, FAM133B, RPS23, VWF, LRRC70, NFX1, KAZN, KANK2, ENAH, TLL1, GATA2, OCIAD2, NOSTRIN, CRTAC1, NDNF, PDK4, INF2, RALGAPA2, TGFBR2, HLA-DRA, BCL3, TRNAU1AP, EFHD2, ZBTB2, GNG11, BIRC3, SEC11A, NPC2, TMEM204, EFEMP1, LAMC2, CSMD2, CCDC137, TSC22D3, UBIAD1, CTSL, RNF14, HNRNPAB, RPL29, MXD4, EMP1, COA7, TAP1, LAMA4, SPARC, EIF4A2, TLE4, SORBS2, LTB, NFKBIA, RPL22, CCN2, NDUFAF6, RPS24, RPS25, ASPRV1, NSL1, RPS5, TNFSF9, ADAMTS4, RPS4X, IFI27, ENPP2, SCRN2, HLA-DQA2, LAMP3, STAT3, ADAR, MINDY3, SLC27A3, SSR3, ARHGAP18, EGR1, ASH1L, PREX1, FAU, CARD8, PLLP, CKS2, SOD2, TNFRSF12A, IFIT1, MROH6, LITAF, MCF2L, TSPAN12, PPP1R13B, CCDC88C, KCTD12, ENC1, ARHGEF7, HVCN1, HOXB2, G0S2, PPME1, DDIT4, ULBP2, PASK, SNAI1, PLCL2, TMEM37, NABP2, KLF10, BORCS6, SLC25A3, CYB5A, CST3, SLC20A1, TMEM47, TBCCD1, ATG16L2, UBE4B, PCDHB2, ADNP2, MTLN, HSPA6, C1QTNF3, COX4I2, RPS4Y1, BHLHE40, TNFAIP8, RPA2, RHOBTB2, DENND3, S100A16, POLR2C, PPP1R2, HRCT1, PPWD1, SPINK5, S100A9, CIRSR, CNOT6L, KPNA4, RASIP1, CWC22, COTL1, FLNA, RPS10, HMGA1, CD93, EIF3A, TAGLN2, MAP1LC3B, AKAP12, EMC9, PLCB1, GEM, ZNF449, ARL3, SGK1, MDC1, BTF3, CPNE5, E2F4, TMSB4X, FRMD8, BCLAF1, COG1, LDB2, KDM6B, SNED1, IGFBP6, RPL4, MITD1, MRPL39, DNAJB1, OAS3, RPL5, RPS26, PLSCR1, PPP1R14A, PLPP1, RRAGC, ACP2, GIMAP4, NOTCH4, ATP5IF1, SESN3, IL1B, ARL6IP5, CALD1, DPP9, KLHL13, MIF, OAS2, ZNF587B, NKX2-3, RPL27A, MLEC, F3, JADE1, FOXF1, TMEM176A, WWC3, ANXA1, ESAM, HSP90AA1, FOSL1, RPL13A, BACH1, DLC1, RBP5, HERPUD1, DSTN, RPL41, TM9SF3, HAUS7, RIPOR3, TNS2, GNA13, NES, CLU, MMP15, ADIRF, PLK3, NME1, ACE, PDGFD, RAPGEF2, RPL27, SZRD1, FABP5, GAS6, APLN, CDC42EP3, NPLOC4, MGLL, IL1R1, FOXC1, ZNF267, MCRS1, SLC25A20, GPATCH1, CA4, CD36, PTPRE, CMPK2, ZFP14, SHB, CCL23, PIP5K1A, EIF2B4, DRC9, HIC1, SERTAD3, HMOX1, ANXA2, VCAM1, BTG2, JUP, CAVIN2, ABL2, BMP2, FXYD5, ADAMTS18, AQP7, ACKR1, PBXIP1, TMEM178B, MAP3K11, CX3CL1, SQSTM1, RPL21, H2AZ1, ZC3H13, VWA1, KIN, NTPCR, KLF2, RBM39, PRR7, ACTN1, MED29, FBLN2, BTN3A2, CFL1, RAB8B, ZC3H12A, RND1, TMCC3, HSPA1A, HLA-DRB1, ATP2A3, HIVEP2, ADM, SDHAF3, BTNL9, CBR1, THSD1, F2R, FXYD6, KLF6, SRSF11, SEMA4C, YBX1, SLC25A5, NQO1, WNK1, VPS26B, DPAGT1, CHN1, PPIG, TIFA, ZFAND5, ZNF362, MCL1, CXCL2, AKIP1, RPL10A, DBI, PIK3R3, RPL35A, NUP98, TSC22D4, VMP1, HDAC3, PTGES, ZFP36L2, ATXN7L3, TIMP1, RNF145, PMAIP1, COMMD2, S100A6, GBP2, FSTL1, ITM2B, SKIC2, VAMP8, HLA-DRB5, ZNF439, DGKD, MCUB, PDCD5, SERPINB9, LYVE1, SYNE2, RPL11, AKAP13, GNG12, OAZ1, SGMS2, S100A11, MX1, RPS15A, AOPEP, MCCC2, BCL2A1, PNP, N4BP2L2, TSPAN7, PCNT, LUZP1, SELENOP, PFKFB3, TNFRSF10B, PRKAR2A, BMPR2, RPL12, HS3ST3B1, ITPKB, THBS1, HLA-DQA1, PSMB9, SH3BGRL3, FOS, LHFPL2, MADCAM1, RPS6, EIF4G2, CD63, RPS9, ADH5, CCN1, RBP1, SLC66A3, MED7, NDUFA12, NR4A2, PXDN, CCNI, TAPT1, SCGB3A1, ENO1, PVR, ATP13A2, ZC3H10, UBE2V2, BCAR1, ARID5B, RPL39, ACSS1, GRN, RPL36, RPL37, MET, SETX, CLEC14A, RPL23, FKBP1A, RPS15, RSBN1L, ZCCHC8, NAMPT, RPS13, ARPC5L, ROBO1, DOHH, TFF3, SRSF3, MAOB, RPS27A, C21orf91, CIC, ARG2, LZIC, ARHGAP15, H2BC21, H3-3B, ZCCHC3, RAPGEF5, RPL13, SCAMP4, PABPC1, EDN1, GCC2, RPS7, CCRL2, YBX3, ZNF284, LMBR1L, TFAM, NPTN, RPS27, TNK2, SNRPB, OLFM1, RPS16, RSRP1, GOLGA4, CXCL10, MBOAT7, ZNF668, IL27RA, ATOSA, NOP16, RPL6, MT-ND4L, RALGAPA1, COX5A, PDLIM4, EHD1, RAC1, RILP, ZFAND4, MMRN2, CA5B, TAF7, GAPDH, NDUFAF3, DUSP4, ZYX, SELP, S100A3, INSR, MIER2, PTGIR, HSBP1L1, FOSL2, LMTK1, TFPI, ACY1, RPL34, KCNE4, CROT, IRF2BPL, LDHA, CFDP1, PLAU, SAMD4A, RHOJ, AIF1L, RSL1D1, RPS29, LGALS1, ELOC, MMRN1, XAF1, TM4SF1, RNF19B, SMTN, FBXO32, IER5, SNAP47, TMED8, KIAA0040, HIPK3, CRIP1, ADGRF5, RPL19, PSME4, TMSB10, THYN1, EDRF1, EIF3E, PODXL, PSMB7, KLF4, RBP7, PPP1R10, RPL10, SOX17, ZBED6, COMMD6, GALNT1, MAP3K5, A4GALT, KCNB1, LZTS2, TES, TPM3, DLL4, ITGAV, NFYB, CDK6, TXNIP, RAPGEF3, ATG13, MOB1A, KANK1, MT-ND5, SHANK3, NFIB, CLEC2B, HEY1, GABRD, MAFG, P2RY8, RPL18, RARA, COXFA4L3, IER2, RAI14, ATP1B3, GABRP, RPS18, TOP1, EEF2, HECW2, OGG1, ZSWIM7, RAB5A, NFE2L2, MRPL14, CSF3, PFN1, CDC42EP1, SH2D3C, CPE, ARL2BP, CCM2L, FSCN1, RPL28, RPS3A, CPXM2, TMEM176B, PDIA5, EPB41L3, RDX, IL33, ZNF155, NHERF2, TNFSF10, SNN, GADD45GIP1, UPF1, LIPF, TAF9, CSF2, SNX3, RPL23A, MARCKS, ALDH1A2, DNMBP, EFHC1, AIMP2, UBA52, ID2, EVC, ICAM1, ESD, EIF5A, SNX21, NEMF, SWAP70, GBP7, POSTN, CAV1, ASB8, PIN4, TRABD2B, RPS2, TOB1, FAM110A, TPT1, NICOL1, SELENOM, RPL31, SLC4A7, KANK3, EMCN, TGM2, IKZF4, TSC2, RPL8, RRP12, NCKAP5L, SPHK2, PDGFRB, RAB27A, ZNF347, GALNT16, NKAPD1, HDAC7, UQCRH, CBLB, SLC16A7, HOXB6, CEP57, CHMP4B, TBXA2R, RAB13, VPS36, UGCG, EIF3F, COXFA4L2, ETF1, STRN4, AKR1C1, PLAUR, EXOC3L2, EIF4A1, MKLN1, CNKSR3, ZNF385D, TSPYL2, CDKN1A, SYT11, HSPG2, GULP1, ADAMTS9, MAGEH1, S100A10, OAZ2, ARFIP2, YWHAH, BZW1, SUPT6H, PPIF, DNAJA4, ATP5MG, ZRSR2, FAM110D, CACTIN, ERG, FOXA3, RPL35, CDH24, SHE, ARHGEF15, SNRPD1, SNRK, ALDOA, TERF1, SPG7, GLO1, SFXN5, IFNGR2, ICAM2, KLRB1, B2M, ARL4C, S100A8, SERPINI1, RPS19, ITGA1, SEPTIN7, KBTBD7, GJA1, RGS16, VEGFC, ANGPT2, NDUFV2, FGD4, CLDN14, HSPB1, SAT1, CNIH1, CAMKK1, GHRL, JAG1, RPL32, PKN2, SPHK1, JUNB, GIN1, SNX9, GNAI3, GCH1, ADAMTSL2, RPLP2, SH3YL1, SSH1, HIPK2, SUB1, SOCS3, ARHGAP19, MAGI1, CEP44, CD109, ADCY4, SPSB1, FOXO1, RORA, KCNJ2, DLL1, PLAT, EIF3K, DUSP23, CANT1, ITGB5, ENY2, ITGB4, HSPA9, PLEKHA7, SPP1, MYCBP, CTNNBIP1, SPRY1, GSTO2, GPX1, ECHS1, ANTXR2, ARHGAP26, RRAS, TET3, DNAJB9, LY6H, CARMIL1, LNX1, TSPO, RGS5, ID3, NNMT, ARID5A, NALF1, UNC5B, SPAG9, ZBTB16, SDCBP, GNS, SMIM10, SLC14A1, OST4, SLFN12L, HIGD1B, CTHRC1, TUBB6, IRF1, FBLN5, BAZ1A, CASKIN2, ASXL1, SLC25A42, COG6, RPL37A, MDGA1, GPR68, TRIM47, GSN, WTAP, ARL5B, HYAL1, C9orf72, TM4SF18, RPLP1, AKAP9, TACC1, ELL2, MT-ND4, MMP1, DDIT3, TLE5, BRD2, MRAP2, VAMP4, RPS14, TRAT1, POLR2J, PGF, IVNS1ABP, SERPINE1, CYP7B1, TMEM70, RPS12, TIMP3, EIF3L, OTUD4, RPS3, TATDN3, ARL4A, SRSF7, ADAM23, PCBP2, RLIM, UTP4, ATP1A1, BST2, RPSA, TRIR, CBR3, ZFP36, CH25H, SELENBP1, PSMD1, TGIF1, PLVAP, IFI16, SLC30A1, ACTG1, DOCK6, LRRC17, GDPD3, ARMH3, PRX, PDE1C, MYLIP, TMEM88, PLPP3, ABI3, UBL4A, IER5L, CCL21, CTSS, CYTH1, CTSC, ZBTB17, TPM2, CXCL1, TMEM143, PSD3, HYCC2, NR4A1, FNIP2, DNMT1, AVPR2, ARMCX3, PKM, LDLRAD3, CCL14, ILF2, GPRC5B, SLAMF1, PPIA, PTGES3, CD99, CHD9, IRF3, EIF1, SERTAD1, TFPI2, RPL9, THAP6, FOSB, RPL24, PFKFB2, RPS20, NBEAL1, EEF1B2, ROBO4, POLR1D, SLC7A1, DDX21, MCTP1, CYTL1, NFKB1, INSIG1, CD55, ZNF442, SLC30A7, NCOA7, JUN, GALNT18, PIAS2, RPL15, RPL3, ELAC1, IL33R, BACE2, SERPINB1, CPEB4, FLNB, MTHFR, TUT1, IFRD1, JADE2, ATF3, SERBP1, TP53BP2, ANAPC10, OLFML2A, TSHZ2, ZMAT1, GNL3, C1QBP, RB1, GADD45B, SPRED1, SPEN, MYOF, EPOR, SPCS1, ELF1, TRA2B, CD59, PCMTD1, TCAF2, CXCR4, ENPEP, EFNA1, LY96, R3HDM4, DUSP1, CA2, IL6ST, KLHL21, PPFIA1, SOD3, GPR146, IL6R, ZNF845, CYP1B1, RPL26, CXCL11, HEMK1, LMNA, PPIC, CHIC2, RPS8, BICRAL, TXNRD1, UBD, ZNF493, CEMIP, PPP1CB, SELE, ITGA6, NFIL3, IL1RN, LPCAT4, TIMM13, TNFAIP3, RPLP0, AVPI1, FILIP1, RCAN1, RPL17, TEPSIN, ZNF503, RFXAP, ACAT1, CXCL3, CDK5RAP3, VIM, SPATA6L, RPL14, VSIR, RPL36AL, AFTPH, HAPLN3, HLA-DQB1, MEDAG, CHCHD2, HELZ2, HBEGF, ZFTA, OFD1, HSPA1B, TSC22D1, ZFP28, FABP4, PDPR, CALM2, FKBP11, MMP14, PLIN2, LYSET, SERPINE2, CD320, JCHAIN, CLK1, FGFR4, NPM1, RARS2, CCDC17, RPL18A, RSRC2, CCDC69, GIMAP7, PPDPF, ANKRD36, TPM4, CXCL12, ST7L, SH3GLB2, AP2S1, ICAM5, THSD7A, PTGDS, RGCC, CDKN3, RYK, LENG9, TUBB, NCALD, MYL6, MOB2, MEF2C, ZGRF1, ZNF43, GKN1, CSRP2, SCN4A, ATOH8, TOMM5, PDLIM1, NDUFB9, PHYH, UBA6, PUS10, EEF1A1, NACA, GJA4, SAMD5, TAGLN, GLIPR1L2, N4BP2L1, UPP1, FN1, RPL7, JAG2, IL6, GATAD1, IDO1, POLE4, PNRC2, ZBTB26, NSA2, NANS, HLA-C, CLSTN1, HOXB5, ADARB1, ECSCR, TTYH3, UBB, TXN, ANKRD28, NCEH1, HIF3A, ZNF558, ID1, EEF1D, MX2, RTCB, FCN3, PWWP2A
